Paper: PMC5359231
Gene lists read by software from the paper's tables and supplementary files (Rummagene). Names were converted to human gene symbols, whatever the organism studied; row order is not kept.

Column: fped-05-00048.nxml--Gene
Caption: Putative interaction networks among genes harbored in the 22q**1**  Description of the functional role of the genes co-expressed with DGKDPRODHHIRAC22orf29ARVCFMED15LZTR1GNB1L
Genes (7): ARVCF, GNB1L, HIRA, LZTR1, MED15, PRODH, RTL10
